Paper: PMC5801479
Gene lists read by software from the paper's tables and supplementary files (Rummagene). Names were converted to human gene symbols, whatever the organism studied; row order is not kept.

Column: fphar-09-00050.nxml--Gene
Caption: extracted just after lymphocyte extraction from fresh 5 mL peripheral blood and less than **1**  Specific primers used for real-time quantitative PCRGAPDHIL1-βIL-4IL-6TNF-αIFN-γVEGFNFK-βTGF-βPKCMAPK1
Genes (6): VEGFA GAPDH PRRT2 IL4 IL6 MAPK1
